Paper: PMC8261504 (part 74 of 183)
Source: Rummagene, which extracts columns of genes from supplementary tables. Genes are given as human symbols even where the study used another organism, and not in the table's order.

Column: ADVS-8-2101458-s013.xlsx-S_Table_8_3_GSE21032-Unnamed_270
Caption: Supporting Table 8.3  Click here for additional data file
Genes (257): ACAT2, ACTB, ADAM10, ADCY1, ADH6, AP3S1, APLP1, APOBEC3B, AQP9, ARHGAP10, ARMC8, ASRGL1, ATP11B, ATP6V0C, BIVM, BLOC1S6, C6orf89, CASQ2, CBFB, CCDC17, CCNB2, CDK17, CELF2, CENPO, CEP164, CEP72, CGREF1, CH25H, CHPT1, CILK1, CIRBP, CLIC4, CMAS, CNN2, COX7A2, CPM, CPT1A, CRB3, CRHR1, CRYZL1, CTTN, CYB5R1, CYP2C9, CYP2J2, DAAM1, DCUN1D4, DDX23, DDX3Y, DGKB, DHRS1, DHRS7, DNAH9, DNASE1L3, DNMT3L, DPEP2, DPP9, DSCAM, DTNB, DUSP6, DVL3, EMG1, EN2, ENDOU, EPN1, EPRS1, ERICH1, ERLN, FADS2, FANCC, FCGR2A, FIBP, FNBP1, FOSB, FUBP1, FZD5, G6PC2, GALR3, GCH1, GDI2, GEMIN2, GLMN, GMDS, GOLT1B, GPR85, GSR, GSTP1, HDIP1, HLA-DQA2, HLA-DRB1, HNRNPA3, HOXA10, HOXC13, HS3ST1, HSD17B7, HSD3B7, HSPA2, HSPA5, ICAM1, ICE1, IFITM3, IKBKG, IRF1, IRF9, IRS2, ISG15, KAT7, KDM7A, KMT2A, KRT81, KYNU, LARP4B, LGR6, LIPG, LPAR6, LSM7, MAF1, MAGEC1, MAP2, MAP2K3, MAP4K4, MARVELD2, MATN2, MCM3, MDP1, METTL27, MKKS, MKNK2, MMP1, MPP3, MRGPRF, MRPL9, MSH6, MSMO1, MSRA, MTHFD1, MTMR9, MTURN, MYBPC3, MYG1, NCKIPSD, NECAP2, NET1, NFAT5, NFIX, NFS1, NIFK, NINJ1, NLRP3, NME3, NNMT, NQO2, NR1H4, NR4A1, NRP1, NUF2, OASL, OGA, OLIG2, OR2A42, OR56A5, OSBPL9, OSER1, PARG, PCDH8, PCTP, PDE3B, PDPK1, PHB1, PIGM, PIGN, PIK3R1, PKN2, PLAGL1, PLEKHG3, POLE2, POLE3, PPP1R14C, PRDM6, PRMT3, PRSS37, PSD3, PSIP1, PSMB5, PSMD2, PSPN, PTCH1, PTPRG, QSER1, RALA, RAP1GAP2, RAPGEF3, RBL1, RBM8A, RBP1, RCBTB2, RFXANK, RPL10, RPL28, RPS27, RRAD, RRAS2, RUNX1, RYK, SACS, SATB2, SCARA3, SCN1B, SCTR, SELENOH, SHISA9, SKP1, SLC10A3, SLC25A39, SLC5A3, SMN1, SMYD3, SNRPF, SOD2, SPACA7, SPCS1, SPINT1, SSR2, STX16, SZRD1, TAF7L, TFRC, TGIF2, TK1, TMC6, TMEM14A, TMEM45A, TMPO, TNFRSF10D, TNNT2, TOP2B, TRERF1, TREX1, TRIM65, TRIQK, TSLP, TUBA4A, TUBB2A, TXNDC12, UBE2R2, USP42, WDR75, WNT5B, WSB1, WWC3, XCL2, XPO1, ZBTB16, ZBTB43, ZBTB48, ZNF214, ZNF281, ZNF644

Column: ADVS-8-2101458-s013.xlsx-S_Table_8_3_GSE21032-Unnamed_271
Caption: Supporting Table 8.3  Click here for additional data file
Genes (267): ABAT, ABI1, ACOX1, ADAMTS9, AGTRAP, AIRIM, AKAP1, ALDH3B2, ANK3, AP4M1, APOBEC3B, APP, AR, ARAP2, ARHGAP21, ARHGEF19, ARL17A, ARRDC2, ATP6V1D, BACE1, BCL3, BHLHE22, BICDL1, BMPER, BST2, BTD, C8B, CADPS, CAMTA1, CCDC6, CCKBR, CCL13, CCN2, CCND1, CD160, CDK1, CDK5R2, CDS1, CENPU, CEP350, CFLAR, CHML, CHRNA3, CHRNA6, CHST14, CKB, CKS2, CLEC16A, CLTC, CNTNAP2, COL19A1, CSN3, DAAM1, DCTN6, DECR1, DET1, DNAJC1, DNTTIP2, DOCK4, DOCK8, DUSP5, DUSP8, EFHC1, ELK4, ELL2, ELOVL6, EMC10, ERBB2, ERBB3, EVI2B, FRG1, FUCA1, GALNT13, GCNT2, GDF15, GLDN, GMNN, GNA15, GNAQ, GPD1L, GPRC5B, GRHPR, GSTK1, H2AZ2, H2BC21, HADHA, HAPLN1, HNRNPA1, ICMT, IFIT2, IFNAR2, IL2RG, IL4, INPP5A, IRAK3, IRX5, ITGB2, ITGB7, JAK1, JUP, KLF2, KNSTRN, LAMA4, LARP6, LCP2, LETMD1, LGALS7, LILRB4, LMO2, LPCAT1, LSM5, LSS, LYNX1, MACROH2A1, MAN1C1, MAP2K7, MAP3K5, MARCO, MCM4, MCM5, MFSD6, MIS18A, MKI67, MLLT10, MMP15, MMP2, MUS81, MYO5A, MYRF, N4BP2L2, NCAPG, NCBP1, NDUFAF2, NDUFAF8, NDUFS4, NEDD4, NENF, NNT, NOLC1, NUCB2, NUP93, NXT2, OAS1, OCLN, OR2T27, OR51B2, P2RX6, PAFAH1B1, PAICS, PALLD, PAX2, PAXIP1, PC, PCMT1, PCYT2, PDHB, PEBP1, PECAM1, PER2, PFKM, PHLDA2, PIAS2, PIK3R2, PITX2, PLA2G2C, PLXNA1, PMF1, POGLUT1, PON3, PPP2R2C, PRCP, PRDX3, PRIM1, PRKAR1A, PRKCB, PRKD1, PRMT1, PRPSAP1, PSIP1, PSMC4, PTER, PTGDR, PTN, RAD51, RAPGEF6, RARA, RBM33, RBPMS, RCC2, RHOH, RIPK1, RPL11, RPL18A, RPS27A, RRBP1, SAMD4A, SCN2A, SCOC, SDC3, SERPINB1, SF3A3, SH3TC2, SLAIN1, SLC12A2, SLC25A11, SLC39A4, SLC4A5, SLC8B1, SMAD1, SMC4, SMIM7, SMN2, SMPDL3B, SNAP25, SOCS2, SORCS2, SPINT1, SPINT2, SPP1, SRRT, ST3GAL6, STAB2, STARD7, STAT1, STK17B, STRBP, STX11, STX3, SUCLG1, SUPT16H, SYNJ1, SYT3, TAC1, TANK, TARDBP, TCF7L2, TEAD3, TEX19, TEX26, TGFB1, TIMCC, TIMM17A, TLK2, TM9SF2, TMEM132A, TMEM39B, TMEM50B, TMEM97, TMOD1, TNRC18, TPCN2, TRIM10, TRIM21, TST, TTC21A, TXNDC16, TXNDC17, U2SURP, UBA52, UBE2S, VRK1, YPEL4, ZBED1, ZFYVE16, ZNF114, ZNF215, ZNF814

Column: ADVS-8-2101458-s013.xlsx-S_Table_8_3_GSE21032-Unnamed_272
Caption: Supporting Table 8.3  Click here for additional data file
Genes (260): AATF, ABHD14B, ACADM, ADAD1, ADCY7, ADD2, ADIRF, AEBP1, AMFR, ANGPTL2, ANKRD13D, ANKRD53, AOPEP, ARAP2, ARAP3, ARHGEF4, ARMC6, ASB15, ATP5MG, ATP6AP1, B4GALT2, BCAS4, BCR, BEX3, BLTP1, BNC2, BORCS8-MEF2B, BPTF, BRD2, BRIX1, C16orf95, CA2, CALHM6, CAPN7, CD209, CD36, CD52, CD68, CD79A, CDC20, CDC25C, CDC34, CDH12, CDK1, CDK5R1, CIAO2A, CIMAP3, CIP2A, CLCN3, COASY, COL16A1, CPT1A, CXCL16, CYB5B, CYP51A1, DCAF6, DCK, DFFB, DHCR24, DNAJC12, DRGX, DSC3, DUSP5, DVL2, DYNC1LI2, EDEM1, EGR2, EIF4A3, ELK3, ENO1, EOLA1, FAM110A, FAM174B, FASLG, FCRL1, FOSB, FOXE1, FOXO3, FRAT2, FRS2, FZD8, GABBR2, GAS2, GAS7, GATM, GCA, GK, GNG13, GNS, GPNMB, GPS2, GSTM2, HDAC3, HEBP2, HIPK2, HMBS, HMGB1, HOMER1, HOXB4, HRG, IER3, IFNG, IL1RAP, IL2RG, IL4R, INIP, IRF8, ITM2A, JPH1, JUND, KAT6B, KLF10, KLF2, KLHL20, LGALS3BP, LHX1, LPCAT1, LRRC69, LSM2, LSM4, LY96, MAD2L1, MARF1, MBOAT7, MCMDC2, METTL17, MGMT, MIF, MOK, MORN5, MTURN, MUC1, MYD88, MYL12A, MYOM1, NABP1, NAP1L1, NASP, NBR1, NCAM1, NCBP3, NCS1, NDC1, NDUFA2, NFKB2, NME1, NMRK1, NNMT, NQO2, NREP, NUP85, OR2T35, OR5AK2, OSBPL10, OSCP1, P2RY14, PABPC1, PAIP1, PALM, PER3, PEX19, PFKL, PHLDA1, PI4KA, PIK3R1, PMEPA1, PNMA1, PNPO, POLR2G, PPAT, PPM1F, PPOX, PPP1R21, PPP2CA, PRKG2, PRKRIP1, PRMT2IP, PTGER1, PTK2, RAB43, RGP1, RHBDF2, RIOK1, RIPK2, RND3, RNF181, RPL12, RPL35A, RPS20, RPTN, RRAD, RRM2, RSL1D1, RUBCN, RUNX1, SAC3D1, SAP30, SCARB1, SCN2B, SCO2, SEC24D, SEH1L, SERP1, SFRP2, SGCZ, SHROOM3, SIPA1L2, SLC22A6, SMS, SNRPB, SNRPD3, SOS1, SPTBN2, SRGAP2, SSBP2, STAT2, STX10, TACC2, TACR2, TADA3, TCF20, TCP1, TENM1, TET1, TGFB1, THOC3, TLE4, TLR4, TMCC1, TMEM123, TMEM62, TNFRSF1B, TNKS, TOB1, TOP2A, TRIM3, TRIP12, TRMT61A, TSC22D3, TSFM, TUBA4A, UBE2C, UBN1, UTP14C, VILL, VPREB1, VSNL1, VSX1, VWF, WDR81, WEE2, WWC1, XYLT1, ZBTB16, ZNF223, ZNF226, ZNF26, ZNF292, ZSCAN31, ZWINT

Column: ADVS-8-2101458-s013.xlsx-S_Table_8_3_GSE21032-Unnamed_273
Caption: Supporting Table 8.3  Click here for additional data file
Genes (264): ABCC4, ABCC5, ABCD3, ABR, ACTN2, ADAM9, ADAT2, ADGRG1, ALDOA, ANXA11, APCDD1L, ARF6, ASF1A, ASMT, ATF7IP, ATXN3, BID, BLMH, BPHL, BTF3, BTN2A1, BUB1, CA13, CACFD1, CALHM6, CBR3, CBX2, CCNB2, CD164, CD48, CD83, CDC27, CDC42BPA, CDCA2, CENPV, CEP55, CEP76, CERS6, CLDN1, CLIP1, CNOT7, COQ10B, CREM, CRYAB, CTDSP2, CXADR, CXCL2, CYBA, CYP27A1, DAB2, DCUN1D1, DDA1, DEPTOR, DERA, DHRS9, DICER1, DKK1, DNAJB6, DNALI1, DOK1, DRC9, DUSP16, DUSP22, DUSP9, EDF1, EDIL3, EEF1A2, EID2B, EIF1AX, EIF5A, EMC9, ENC1, ENPEP, ERCC6L, ETNK1, EXPH5, FADD, FADS2, FAM131A, FAM241A, FBP1, FKBP5, FZD6, GABBR1, GCA, GCHFR, GPATCH2, GPN1, GRIK5, GRPEL1, GSTM4, GTF3C4, GTPBP3, GUCD1, H2BC11, HERC6, HEXIM1, HMGCR, HOMEZ, HOXA3, HSD17B4, HUS1, IL12RB2, IL17RB, IL5, INVS, ITGB6, JPT1, KCTD7, KLHL41, KLHL5, KLKB1, KMT5A, LCP1, LDHA, LGMN, LMO1, LRRN2, M6PR, MAGEF1, MAGT1, MAPK1IP1L, MAPK6, MBD4, MCM2, MCM6, MCUB, MECOM, MEGF10, MFNG, MGST2, MMP16, MNX1, MRPL22, MRPL4, MRPS12, MSX1, MYDGF, MYO5C, NAA50, NFE2, NOC2L, NOC4L, NPAS2, NPFFR1, NPL, NTAN1, NTRK2, NUP58, NXPH3, OARD1, OGFRL1, OLFML2B, OR4A47, OR51B6, OR52L1, OSGEPL1, PACSIN2, PAICS, PAK2, PAM16, PAWR, PCGF5, PDE1B, PDE4D, PDE8A, PECAM1, PF4, PHF20L1, PHLDA1, PI4KB, PLAC8, PLK4, PLTP, PNO1, POU2F3, PPP2CB, PRP4K, PSG9, PSIP1, PSMB4, PSMC2, PSME4, PTGER2, PTMA, PTPN22, PTPN3, PTPRO, RAB13, RBBP4, RBFOX2, REV3L, RNF141, RNF20, RNF41, RPL13, RPL30, RRM2B, S100A1, SATB1, SCML1, SCN4A, SEC63, SELE, SEPHS2, SERINC3, SERPINI1, SESTD1, SGSM1, SH3GL1, SHMT2, SKA1, SKP2, SLC12A4, SLC1A5, SNRPD1, SPAG5, SPARCL1, SRGN, SRI, SRPRB, SSB, ST14, ST3GAL6, STK39, STRBP, SUSD1, TAC3, TADA2B, TAGLN2, TAPBP, TBC1D2B, TBC1D9, TEK, TFG, TIMP3, TKT, TMEM139, TMEM267, TMEM47, TMEM9B, TMPO, TNFAIP6, TOGARAM2, TPST2, TRIB1, TRIM36, TRIOBP, TRIP6, TUBA3C, TYROBP, VASH2, VDAC1, XPO1, XYLB, YIPF4, ZCCHC8, ZDHHC6, ZNF184, ZNF224, ZNF473, ZNF627, ZNF664, ZNF672

Column: ADVS-8-2101458-s013.xlsx-S_Table_8_3_GSE21032-Unnamed_274
Caption: Supporting Table 8.3  Click here for additional data file
Genes (259): ABCA2, ABCA5, ABCG4, ACYP1, ADM, ADORA3, AEBP1, AFMID, AIRIM, AKT3, ALDH3A2, AMPD2, AOX1, ARAF, ASL, ASNSD1, ATP2C1, ATP6V0A1, ATP6V1D, AURKA, B2M, BAALC, BBC3, BCKDHB, BET1L, BEX3, BIN3, BIRC2, BLM, BORCS6, C1QBP, C5AR2, CADPS, CALU, CAPZA2, CARF, CASQ2, CAVIN2, CCDC186, CCL5, CCN1, CCND3, CD99, CDC42EP3, CDC42EP4, CDK1, CDKN1B, CEL, CFAP126, CHRNA6, COG5, COL6A3, COPS4, CPAP, CRABP2, CRAT, CREBZF, CRISP3, CSTB, CTSL, CUX1, CXXC5, CYB5B, CYFIP1, DHFR, DMXL2, DSN1, DTX1, EHD4, EIF4A2, ELMOD1, ENDOG, ENPP2, EPB41, EPB41L2, EPN2, ETS2, ETV3, EXOC3L4, FAM3C, FASTK, FIGNL1, FOXG1, FOXJ3, G0S2, G6PD, GADD45A, GARIN5A, GGH, GPR158, GRPR, HDAC2, HELLS, HIPK1, HMCN1, HMGN4, HSD17B11, HSPB8, IFI6, IFIT1, IFNAR2, IFT27, IL5RA, IL6R, IMPA2, INSM2, ITGA3, ITGAX, ITSN2, KARS1, KCND3, KIF4A, KLF5, KRT80, LAIR2, LDHD, LGALS1, LGI2, LMBR1L, LRAT, LRATD2, LRIG1, LRP1, LSM14A, LTBP4, LYSMD4, MANF, MAPT, MARS2, MCEMP1, MCM6, ME1, MED21, MET, METTL2A, MLLT10, MMD2, MRFAP1L1, MRPL13, MS4A6A, MTMR1, MTMR11, MTMR6, MXRA5, MYCL, NASP, NCAM1, NDUFA5, NECTIN1, NLRP1, NPTX1, NRP1, NSA2, NTRK1, ODC1, OR2AG2, OR5B3, P4HA2, PABPC1, PAK1, PARP12, PAX5, PBX3, PBXIP1, PCSK6, PDIA5, PDK2, PDX1, PF4V1, PGCKA1, PHF20L1, PIP4K2A, PITRM1, PLCG1, PLEK, POLA2, POTEM, PPID, PRAF2, PRR15, PSMA6, PSME4, PTGER3, PTPRCAP, PVRIG, RAD51AP1, RANBP2, RAP2A, RELB, RETREG1, RNF214, RPL15, RRM1, RRP1B, S100A10, SCN5A, SEC13, SEC61A2, SEC61B, SEMA4G, SGPL1, SLBP, SLC26A7, SLC2A10, SNRPD1, SNRPD2, SORBS3, SOX8, SPC24, SPINT1, SPRY1, SPTLC2, SRCAP, SRSF6, SSNA1, STAT1, STK10, STK32A, STN1, SYT13, TACR1, TAX1BP1, TBC1D5, TBCA, TFEC, TFF2, TGFA, TJP3, TMEFF1, TMEM35A, TOMM40, TONSL, TRIM6, TRIP12, TRRAP, TST, TUBB2B, UAP1L1, UCHL3, UNC93B1, USP16, VPS11, VPS4B, WDHD1, WDR72, XRCC1, YWHAB, ZC2HC1A, ZC3HAV1, ZCCHC24, ZHX3, ZKSCAN5, ZNF225, ZNF232, ZNF254, ZNF446, ZNF614, ZNF629, ZNF667

Column: ADVS-8-2101458-s013.xlsx-S_Table_8_3_GSE21032-Unnamed_275
Caption: Supporting Table 8.3  Click here for additional data file
Genes (259): ACSL3, ACTA2, ADAMTS2, ADM, ANK3, ANXA5, AP4B1, APC, ARHGEF7, ASS1, ATP11C, AXIN1, B4GALT6, BBS1, BCKDK, BEX4, BLTP2, C1QBP, CAB39, CABLES2, CACNA1C, CADPS2, CALB2, CALD1, CANX, CAP2, CAPN1, CAPZA1, CASP7, CBS, CBX3, CCN4, CCNG1, CD200, CD3D, CD52, CDC14B, CDC50A, CENPE, CENPK, CENPT, CFAP126, CFAP44, CHRNA2, CISH, CLASRP, CLDN1, CLDN7, CLMB, CLMN, CMSS1, COL18A1, COX7B2, CRMP1, CS, CTDSP2, CTR9, CTSF, CXCL1, CYP1A1, CYP1A2, CYSTM1, DCDC1, DCX, DENND5A, DHRS3, DHTKD1, DLK1, DMBX1, DNAJB1, DTX3, DUT, EDIL3, EFHC1, ELOA, ENTPD5, ETNK1, F2RL1, FAM234B, FBP1, FIBP, FOXB1, FUS, GAB2, GLRA3, GLS, GMNN, GNAS, GNB4, GOLGA5, GON4L, GOT2, HBEGF, HLA-E, HNRNPH3, HPGD, HSPA1A, HSPA4, IFT20, IL6, IRAK1, IRF4, KALRN, KCND2, KCNK17, KDELR2, KDF1, KIFC1, KLHDC10, KLHDC7A, KRT33B, KRT5, KRT7, L1CAM, LGALS8, LIMK2, LOXL1, LRRCC1, MAD2L2, MAP3K6, MATN2, MCFD2, MEIS1, MITD1, MPI, MRPS28, MS4A6A, MSH6, MT1A, MT1G, MT2A, MTHFD1, MTLN, MTMR12, MYL1, NAAA, NCOA2, NCOR2, NDUFB2, NDUFS3, NHEJ1, NKX3-1, NXPH3, OCRL, OLA1, OR52B4, OR9K2, OVOL1, PADI4, PAFAH1B3, PAGR1, PCCB, PDE4DIP, PEX13, PFN1, PHF5A, PIK3CD, PLA2G1B, PLEKHF2, PLK2, PNN, POFUT2, POLA1, POLR2J, POLR2J2, POSTN, PPFIA1, PPIF, PPP1CA, PPP2R1A, PPP2R1B, PRKAB1, PRMT5, PRSS23, PSMB2, PSME4, PSTPIP1, PTGER4, PTPRK, RAC3, RAPGEF5, RASL12, RBM34, RBP1, RCN1, RER1, REV3L, RGL1, RGS13, RIN2, RNF11, RPL17, S100A11, S100A2, SACK1D, SAMD9, SAT1, SCN7A, SDS, SEC16B, SELENOO, SELL, SEMA4A, SERP1, SERPINB3, SERTAD2, SINHCAF, SLC16A5, SLC1A2, SLC22A5, SLC6A13, SMCO4, SNRPD3, SNX1, SOX4, SPATS2, SPP1, SPPL2B, SPTBN4, SSB, SSX4, ST6GALNAC1, STC1, STK17B, SUFU, SYNCRIP, SYPL1, TACR3, TAP1, TARDBP, TBC1D12, TBX3, TGFBI, TIAL1, TIMP1, TMEM214, TMEM53, TMPO, TNFSF4, TNS3, TOB1, TOR3A, TSLIG2, UBL3, UGCG, USP12, VIPR1, VRK1, WDR43, WEE1, WHRN, WNT5A, YBX3, YIPF2, YWHAZ, ZFAND5, ZNF226, ZNF273, ZNF652

Column: ADVS-8-2101458-s013.xlsx-S_Table_8_3_GSE21032-Unnamed_276
Caption: Supporting Table 8.3  Click here for additional data file
Genes (255): ACTA2, ACTRT3, ADARB1, ADRA1D, ALAS1, ALDH3A2, ANXA2, AP1M2, AP2S1, API5, APLP2, ARID5B, ARIH1, ARL4A, ARL6IP5, ARPP19, ARRDC1, ATG12, ATP13A1, AXL, AZI2, BRCA2, CAMK1, CAMTA1, CANT1, CCDC25, CCDC68, CCND3, CD101, CDC20, CDR2L, CEACAM5, CEND1, CEP290, CFAP184, CGNL1, CHAF1B, CHEK2, CHRFAM7A, CHTOP, CISD1, CLEC10A, CNOT6, CNOT6L, COX6A2, COXFA4L3, CREB3L4, CSDE1, CTH, CXCL1, CYRIB, CYSLTR2, DACH1, DBN1, DCAF12, DCBLD1, DCUN1D2, DENND6B, DGKD, DHCR7, DIAPH3, DUSP5, ECHDC1, EDDM3A, ELOVL2, EMC7, EXOC2, EXOC5, EXPH5, FASN, FGFR2, FIGNL1, FIRRM, FSTL3, FUCA2, FUS, FYN, GABRA5, GADD45G, GAL, GALM, GGA2, GLO1, GNPDA1, GPER1, GSTO1, GTPBP1, H1-2, HACL2, HADHA, HARBI1, HBD, HK2, HMGA1, HOXD8, HSD17B4, IFIT3, IFT56, IGDCC4, IL1A, IL32, INHBA, IQGAP1, IRX5, ITGB5, ITSN1, KCTD12, KDELR2, KIAA2013, KLHL14, KNL1, LAMC1, LCP2, LDLR, LIMS2, LITAF, LMCD1, LPIN2, LRRC37A3, MAK, MAOA, MAPKAPK2, MATR3, MED20, MEI1, MEIS1, MELTF, MKI67, MMP12, MOCS3, MRPL4, MSRB2, MTF1, MUC20, MXRA8, MYL6B, NAGPA, NCAPH2, NDUFS8, NFASC, NIP7, NONO, NRCAM, NRXN3, NUAK1, NXN, NXT2, OR2W1, OR4Q3, OVOL1, PABPC4, PAN3, PAX1, PDCD5, PDK1, PDK3, PDZD9, PIAS2, PID1, PIMREG, PIP4K2A, PKP3, PLA2G2A, PLAG1, PLEC, PLEKHO1, PLSCR1, PODXL, POGZ, POLR1D, POM121, PPIA, PRKAR1A, PRKAR1B, PRR5, PSIP1, PSMC3IP, PTGFR, RAB35, RACGAP1, RAD54B, RASA4, RBM6, RECQL4, RFTN1, RGS16, RHAG, RMDN1, RNF220, ROM1, RPL18, RPN1, RPS12, RTN3, RXRB, S100A12, SBF2, SCN8A, SCO1, SERPINA1, SF1, SHOX2, SLC1A4, SLC25A20, SLC2A8, SLC4A7, SLC7A6, SLCO2A1, SMARCC1, SMIM7, SMYD1, SNAPC4, SNRPE, SPIRE1, SPNS2, SRSF3, TBXA2R, TEX47, TGFBI, THEMIS2, TIGD1, TLR9, TMA7, TMED2, TMED7, TMT1A, TNC, TNFRSF10B, TNKS2, TOMM34, TRABD, TRAT1, TRIB1, TRIM22, TSLP, TXNDC17, UBE2J1, UNC45A, UNC5CL, USP8, UTS2, VMA22, WEE1, WLS, XDH, YPEL5, YY1AP1, ZBTB21, ZCCHC14, ZFP3, ZFP36, ZFP36L1, ZNF227, ZNF703, ZSCAN29

Column: ADVS-8-2101458-s013.xlsx-S_Table_8_3_GSE21032-Unnamed_277
Caption: Supporting Table 8.3  Click here for additional data file
Genes (256): ABCC3, ACKR3, ACOT9, ACVRL1, ADAM19, ADAMDEC1, ADD3, ADRM1, AKIRIN1, ALAS2, ALDH1A3, ALDH3B1, ARID2, ATP2B1, ATRN, BANP, BCL10, BCL2L1, BLZF1, BTF3, C1GALT1, C3, CACNA1A, CALD1, CALR, CASP6, CASP8, CBX5, CCDC90B, CCM2, CCNF, CCT2, CD163, CD4, CD84, CDC7, CDK5, CEP63, CGGBP1, CHD9, CHST5, CIDEB, CIRBP, CLN3, CLNK, COL5A2, COL7A1, COL8A2, COMMD10, COP1, CPVL, CRNKL1, CTBS, CTSV, CXCL12, CXCL3, CYB5R3, CYP27A1, CYP46A1, DBX1, DCSTAMP, DDAH2, DGAT1, DLGAP5, DPEP2, DRC9, DTNA, DUSP1, DUSP10, E2F1, EAF2, EDC3, EHD1, EIF4H, EIF5, EMC1, EP400, EPHA2, EPHA3, EPPK1, FABP3, FADS3, FAM110A, FAM149A, FAM43B, FARP1, FASN, FGFR2, FHL2, FOS, GCLM, GJB3, GLDC, GLRB, GLS, GM2A, GNG4, GNPDA1, GOLPH3, GSE1, HAPSTR1, HAUS3, HIP1R, HKDC1, HLA-DQB2, HMGA2, HOXA4, HRK, HSPA14, HSPB1, IFT122, IL17B, IL27RA, INHA, IRF6, ISYNA1, ITGB8, KCNH7, KCNJ2, KDM6A, KLRG2, KRT71, LECT2, LIF, LIG4, LPP, LRPPRC, LRR1, LTB4R, LTBP4, LY6E, LYPD6B, MAF, MAGED1, MAP1LC3B, MAST4, MBNL1, MEGF9, MIA3, MIPEP, MMP1, MSLN, MT1X, MYBL1, MYC, NCK1, NONO, NPTX2, NUDT6, NUP153, NUPR1, OR10T2, OR4M1, OTOP3, P2RX4, PANK3, PANX2, PCDH20, PCLAF, PDE6A, PES1, PHLDA3, PIAS2, PIK3CA, PLA2G4A, PLCD1, PLSCR1, POLD2, POLR1F, POPDC3, PPARG, PPIF, PPP2R1B, PPP3CC, PPP4C, PRKAG1, PRKAR2B, PSD3, PTGIR, RAB10, RAB5B, RAB8A, RAB9A, RAG1, RASA3, RBM47, RCSD1, RECQL4, RHOH, RILPL1, RINL, ROGDI, RPAP3, RPL18A, RUMY4, RXRG, S100A13, SAC3D1, SCG5, SDCBP, SEC14L4, SETD5, SF1, SLC13A3, SLC20A1, SLC25A46, SLC36A1, SLC5A7, SLC66A3, SMARCA4, SMIM14, SNRPB2, SNRPF, SPG11, SPON2, SPP1, SQSTM1, SRI, SRSF6, ST14, SYF2, TAX1BP1, TBC1D30, TBXA2R, TCAF1, TFF1, TM7SF2, TMED10, TMEM248, TMEM69, TMPO, TNFRSF25, TOB2, TP53INP1, TPST1, TRAPPC10, TRERF1, TRIB3, TSC22D2, TUFM, TUSC2, TUSC3, UBAP1, UBE2D3, UCHL5, UCKL1, VAX2, WDR43, WDR59, WTAP, ZBP1, ZMYND15, ZNF112, ZNF16, ZNF678, ZNRF2

Column: ADVS-8-2101458-s013.xlsx-S_Table_8_3_GSE21032-Unnamed_278
Caption: Supporting Table 8.3  Click here for additional data file
Genes (258): ABCA7, ABLIM1, ACTL6A, ADAMTS1, ADCY7, ADGRG1, ADORA1, ADORA2B, AHCY, AK4, AKAP10, ALDH16A1, ALDH6A1, ANGPT2, AOX1, ARL4D, ARSA, ARSB, ATG3, ATP6V1F, BARD1, BAX, BCHE, BCL11B, BCLAF1, BDH2, BOK, BTAF1, C17orf67, C1orf159, C3AR1, CACNB2, CASP7, CCL28, CCR2, CD180, CDCA2, CDK9, CDKN2C, CEP70, CEP83, CERS6, CERT1, CFAP410, CLGN, COL3A1, COPZ2, CPN2, CRYM, CXXC5, CYP3A7, CYTH1, DCPH1, DHFR, DNAJC9, DPP7, DPYD, DPYSL3, DR1, DRD3, DSE, EIF5, EMP1, ENO2, ENTPD2, ERBB2, EXOC3, EYA1, FAH, FAM117B, FAM217B, FKBP9, FLOT1, FOSL1, FOXO1, FOXRED1, GABRE, GABRG2, GARRE1, GART, GATA6, GDF15, GFRA4, GLIPR1, GLRX5, GM2A, GNE, GNL3, GPD2, GPR151, GPRASP3, GPRC5B, H2BC21, HAS2, HELLS, HJURP, HK1, HMMR, HOPX, HPS3, HTR4, IDH3B, IFI35, IKBKB, ILRUN, INTS7, IRX1, ITGB5, ITM2A, ITM2C, KAZALD1, KCNAB2, KCNK3, KCNQ4, KIAA1217, KIF18B, KPNA6, LAMP1, LARS1, LPCAT1, LRRC15, LRRFIP1, LSP1, LTC4S, MACC1, MAF, MAP3K8, MCM4, MCOLN3, MRPS18C, MYL2, MYL9, NCAPG, NCK2, NDUFA1, NDUFS1, NFIB, NFKBIZ, NR4A2, NRXN1, NSMCE4A, NUCLEOLIN, NUP160, NUP214, OASL, OGFOD1, OR2T1, OSM, PAFAH2, PARD3, PAX5, PBK, PCLAF, PDCD6, PIK3CB, PIK3CD, PLA2G12A, PLA2G5, PLA2G7, POGK, POP1, PPP1R35, PPP2R2A, PRC1, PRKAR1A, PRKCE, PRUNE2, PSG2, PSMD10, PSMF1, PSRC1, PTH, PTP4A1, PTTG1, RACGAP1, RASSF4, RBM5, RBX1, RCC1, RHOBTB3, RIOK3, RNF121, RNF145, RPL19, RPP40, RPS6KA2, RSAD2, RSL24D1, RSPO2, RSPRY1, RSU1, RXRA, S100A13, S100A14, S100B, SBNO1, SCML1, SCNN1G, SELENOH, SERINC3, SHISAL2B, SHMT1, SINHCAF, SIX1, SLC16A3, SLC25A13, SLC25A15, SLC28A3, SLC39A1, SLC39A14, SLC44A1, SLC67A1, SLC7A5, SLCO1A2, SLMAP, SNAPC4, SNRPG, SORL1, SPHK1, SPOCK2, SPTBN1, SRPK2, SSTR2, STS, STXBP6, SYNJ2BP, TAP2, TASP1, TCF20, TCF7L2, TEAD3, TGFBI, TGFBRAP1, TLR1, TLR2, TMEM126B, TNPO3, TOP2B, TSC22D1, TSPAN6, TUBA4A, TUBB6, TYK2, TYMP, TYROBP, UBA6, UBE2J1, UBE2L6, UBQLN4, UBXN1, WNT1, ZBTB17, ZBTB20, ZCCHC8, ZIC1, ZNF230, ZNF536, ZNHIT1

Column: ADVS-8-2101458-s013.xlsx-S_Table_8_3_GSE21032-Unnamed_279
Caption: Supporting Table 8.3  Click here for additional data file
Genes (251): ACTN3, ADAM17, ADCK1, ADD3, ADGRG6, AFF4, AGFG1, ALX3, ANP32A, ARG1, ARHGAP1, ARX, ATF3, ATP5MC1, ATXN10, B9D2, BBS12, BCKDHA, BDH2, BEX1, BEX2, BHLHE40, BIRC3, BLVRA, BMP4, BPTF, BST2, BUB1, C2CD2L, CACNA1H, CAP2, CAVIN3, CBX1, CCDC22, CCL2, CCL22, CCL8, CD74, CDC25B, CDC42, CDC45, CENPI, CHST11, CLCN7, CNTROB, COBLL1, COL1A1, COMT, CPD, CPT1A, CRYZL1, CTSH, CXCL10, CYB5B, CYTIP, DAG1, DAO, DDX39B, DHCR7, DHRS11, DLG3, DPH5, DPH7, DPY30, ELOVL2, EMC9, EML4, ESCO2, ESPL1, ETNK1, EVI2A, FAF1, FAT1, FBN2, FCGRT, FEV, FNDC3A, FOXM1, GABRA4, GALNT3, GCLM, GPM6B, GPS2, GPX3, H4C3, HCRTR1, HILPDA, HIVEP2, HOXB5, HSP90B1, ID3, ID4, IFIT1, IL1RN, IL3RA, ILDR1, IP6K1, IQSEC2, KBTBD11, KCNAB3, KDM5D, KDM6B, KIF1B, KLF10, KRTCAP2, LAT2, LPCAT3, LRP4, LYPLAL1, MALT1, MAPKBP1, MBLAC1, MED13L, MED31, MICB, MKRN1, MOCS3, MPG, MPHOSPH10, MRPL3, MRPL50, MTHFD2, MYO1F, MYOF, NAE1, NARF, NCEH1, NDP, NDUFB5, NEMP1, NF2, NIF3L1, NPB, NPRL2, NT5E, OR2B3, OR6N2, P2RY13, PAPPA, PDGFA, PDS5B, PGR, PHYH, PIK3CG, PLA2G12A, PLAT, PLD1, PLXNB3, POLA1, POLR1H, POLR3C, POU4F2, PPP2R5A, PPP3CC, PRDX1, PRKAR2B, PRKDC, PRKRA, PRRC2B, PRSS23, PSCA, PSMB2, PSMB4, PSTPIP1, PTGER1, PTHLH, PTPN11, PTX3, RAB31, RAB33B, RAB4A, RABGAP1L, RASSF1, RCC1L, RDH10, REG3A, RGS12, RIPK1, RIPK2, RPL21, RPS6KA3, RPS6KA5, RSL1D1, S100A13, S100A16, S100A4, SARAF, SARDH, SC5D, SERBP1, SERTAD2, SH3D19, SINHCAF, SKP2, SLC14A1, SLC16A1, SLC39A8, SLC43A3, SLCO1B3, SLFN12, SMC4, SNRPD1, SNX6, SPSB4, SPTA1, SRSF2, STEAP1, STK10, STX16, SUPV3L1, SYAP1, TAF7L, TAX1BP1, TBL1X, TBX3, TCEAL4, TCERG1L, TCIM, TENT5B, TEX14, TFEC, THBS2, TIMM10, TIMM17A, TMBIM4, TMEM178A, TOMM40, TP53INP2, TPD52, TPST1, TPX2, TRH, TRIM16, TRPC6, TSGA10, TTC27, TUBA1C, TXNDC9, UBA2, UBR5, UGT8, UNC119, UROS, UVRAG, YAP1, ZBTB24, ZBTB38, ZFP36L1, ZHX2, ZNF655, ZNF71

Column: ADVS-8-2101458-s013.xlsx-S_Table_8_3_GSE21032-Unnamed_280
Caption: Supporting Table 8.3  Click here for additional data file
Genes (244): ABCG4, ABHD11, ACAA2, ACO1, ACSL1, ACSL3, ADI1, AJAP1, AKT1S1, ANAPC1, AOX1, ARHGEF1, ASF1B, ATP5F1D, ATP5MJ, ATP8B4, AZIN1, B3GNT7, BCAS1, BHLHE40, BRIX1, BSCL2, BTG2, BTG3, BTN3A1, C18orf21, C3AR1, CACNA1A, CACNB2, CAMK1G, CAMTA2, CCDC198, CCM2, CCN2, CDCA2, CENPW, CEP43, CEP55, CFAP20, CFAP52, CHD9, CLIP4, CLU, CMTR1, CNOT12, CNOT3, COL16A1, COL5A1, COX14, COX17, COX7C, CRB1, CRYBA2, CXCL1, DACH1, DCLK1, DDR2, DIMT1, DKK3, DLX3, DNAAF11, DNAJC6, DPY19L2, DTYMK, DUSP8, DVL1, ECE2, EIF1, ELF5, ELOVL5, ENPP4, ENSA, EPHB3, ETFDH, ETV5, FBXL3, FEZ1, FGD5, FGF11, FHAD1, FSTL1, GABARAPL1, GALNT4, GGH, GJD2, GLIS3, GMPPA, GOSR1, GPM6B, GRIPAP1, GTF2H3, HAAO, HAGH, HCRTR2, HDAC1, HDAC9, HES4, HIF1A, HIPK2, HNRNPR, HNRNPU, HSPA8, ICA1, IER5L, IFI27, IGFBP4, IRS2, KCNG4, KPNA2, KRTAP15-1, LASP1, LGMN, LHX1, LHX2, LMO2, LPCAT2, LRRC34, LRRFIP2, LSM7, M6PR, MAGOH, MAPKAPK2, MARCKSL1, MCM4, MDFI, METTL25B, MMP19, MPHOSPH6, MYL10, N4BP2, NDEL1, NECAP2, NFIX, NFKBIE, NHLH2, NKG7, NONO, NR3C2, NRP1, NUDT3, OAT, OLR1, OR10X1, OR2J3, P2RX3, PCSK9, PCYOX1L, PDCD6, PDE1A, PDIA4, PGS1, PIK3CB, PIK3R1, PITPNC1, PIWIL4, PKN1, PLA2G15, PLD2, PLEKHF2, PNRC2, PPARGC1A, PPP1R3C, PPP2CB, PPP2R5B, PRC1, PRKACB, PRSS23, PRSS8, PSMD12, PSMD6, PSMF1, PTH1R, PTK6, PTPRA, PURA, RAB13, RAB15, RAB4A, RABAC1, RECK, RECQL4, RFC2, RFC5, RHOB, RPL22, RRP1B, S100A2, SAE1, SCLY, SDHA, SDHC, SELENOP, SGK3, SHD, SLC2A5, SLC5A1, SLC7A1, SLC9A1, SLC9A3, SMARCA2, SORBS2, SPARC, SPC25, SPRY2, SPTBN1, ST7, STARD5, STARD7, STON1, SUB1, SYCP2L, TFG, THBS1, TIMM8A, TIMP2, TMED2, TMEM8B, TMEM97, TMX4, TNFRSF9, TNIK, TNPO1, TPM2, TPR, TRAPPC11, TRAPPC2, TRHR, TRPV6, TSKU, TSPAN13, TTYH2, UBE2E3, UBLCP1, UBQLN4, UCHL5, VARS1, WDR35, ZNF239, ZNF280B, ZNF281, ZNF354B, ZNF426, ZNF749, ZSCAN10

Column: ADVS-8-2101458-s013.xlsx-S_Table_8_3_GSE21032-Unnamed_281
Caption: Supporting Table 8.3  Click here for additional data file
Genes (244): ABCG5, ACAP1, ACTR2, ADGRG6, AFG2B, ALDH2, ALPI, ANAPC10, ANXA2, ANXA4, AOC2, AOX1, APOH, APPBP2, APTX, ARID5B, ASF1B, ATXN7L3B, B4GALT5, BCL2A1, BICD2, BRAF, BST2, BTBD9, BUB1B, BYSL, CA12, CASP1, CBLN2, CCND2, CCNE2, CCNT2, CD14, CD1D, CD40, CDON, CDT1, CEBPA, CERS2, CFAP276, CHRDL1, CIP2A, CMA1, COMMD1, CPOX, CPS1, CSF2RB, CSN3, CUTA, DAPK3, DCAF12, DLD, DNAJB4, DPH3, DRC2, DUSP1, DYRK1A, ECHDC2, EHD1, ENPP2, EPHA2, EZH2, F10, FAM120A, FKBP5, FN1, FRMPD2, FTL, FUS, GALNT13, GATA2, GATA3, GEM, GLT8D1, GORASP1, GSK3B, GTF2B, H1-5, HACD3, HBZ, HEY1, HIF1A, HLA-DOB, HMGN4, HOXA10, HSD17B12, HTR1B, IDH3G, IL17RB, IL9R, IPCEF1, IRAK1, JAK2, KAT8, KCNAB2, KCNB2, KCNMB4, KCNN3, KDM6A, KHSRP, KIAA1217, KIAA1671, KRT18, LAMB3, LGALS13, LRRC17, MAN1A2, MAP4, MARVELD2, MCM3, ME3, MEGF9, METTL9, MRE11, MREG, MRM2, MRPL48, MSH6, MTHFD2, MVP, MYADM, MYB, MYO7A, NCAPD2, NEDD9, NR2F1, NRAP, NRDE2, NRGN, NRK, NUP210, NUPR1, OLFML2A, OR14J1, OR6K2, OSBPL1A, P4HA1, PAIP1, PCSK1N, PDE10A, PHB1, PHLDB2, PIAS1, PIK3C3, PIK3R2, PINK1, PITHD1, PLCL2, PLEKHO1, PLIN1, POU4F2, PPARD, PPP1R13L, PPP2R1A, PPP2R5C, PPP3CC, PRAF2, PRDX1, PRPH, PRSS8, PRTN3, PRXL2A, PSMB5, PTGER3, PTH2R, PTPN12, PUS7, RAB5B, RAD51, RAPGEF2, RCAN3, REPIN1, RGS16, RHOA, RIN2, RMI1, RPL23A, RPL41, RPS14, RREB1, RWDD1, S100A3, SART3, SCPEP1, SEMA4A, SHMT1, SKP2, SLC12A8, SLC14A2, SLC17A5, SLC25A25, SLC27A2, SLC2A4RG, SMAP1, SMC4, SNAP23, SORD, SP110, SPINK4, SPTBN1, SRD5A2, STIP1, STK11IP, SUPT16H, TAF15, TBC1D9B, TCERG1L, TCTA, TFAM, TGFB1, THY1, TLCD1, TM7SF3, TMC6, TMEM243, TMF1, TMPRSS6, TNFAIP2, TNFRSF19, TOP2A, TPM1, TRIM27, TSHB, TSPAN1, TSPAN31, TUBA4A, TUBD1, TXLNA, TXNDC15, TXNRD1, UBD, UGDH, VEGFD, VIPR1, VOPP1, WDFY3, WDR74, YARS2, YWHAZ, ZBED2, ZC3H7B, ZMPSTE24, ZNF343, ZNF658

Column: ADVS-8-2101458-s013.xlsx-S_Table_8_3_GSE21032-Unnamed_282
Caption: Supporting Table 8.3  Click here for additional data file
Genes (241): ABCG8, ACSL5, ADCY9, AGT, AIM2, AKAP9, ALCAM, ALDOA, AMELX, ANGPTL1, ANLN, AP4E1, APLP2, APOC1, AQP9, ARC, ARL2BP, ATF4, ATP1A1, ATP1B1, BACH2, BEND4, BKGD, BLM, C1R, C1RL, C4orf46, C8orf48, CA2, CCDC85A, CCT8, CD55, CD82, CD83, CD9, CDC123, CDH16, CDH2, CDKN3, CGAS, CHEK2, CHST15, CLDN7, CLEC12A, CMC2, COL2A1, COL6A1, COMMD7, CPNE5, CREB3L2, CSPG5, CTSS, CXCL16, CYBC1, DACH1, DAP, DGKZ, DHFR, DNAJA1, EHHADH, EIF2S3, EIF5A2, EIF5B, EMCN, F2RL1, FAM133B, FAM216A, FAM89B, FARS2, FASLG, FBXL16, FKBP5, FOXC1, FZD5, GALNT14, GCG, GEMIN8, GINS4, GLUL, GNG13, GNG8, GORASP2, GOT2, GPHRB, GPR27, GRIK2, H3C7, HADH, HLA-DOA, HNRNPK, HNRNPU, HOXA1, HPF1, HPGD, HSPA12A, HSPA9, HUS1, IDH2, IFI44, IFT20, IL11RA, IL13RA1, INTS15, IPO5, ISG15, KANK4, KCNAB2, KCNE4, KCTD6, KIF16B, KISS1, KIT, KNG1, KRIT1, LOX, LPCAT4, LRRC23, LY75, LYPD1, MAN2A1, MAPKAPK3, MARCKS, MELTF, MIA3, MIOS, MRM3, MS4A3, MS4A7, MTAP, NCAPH2, NEDD9, NEK2, NFKBIA, NR2F2, NUP58, OIT3, OLIG1, OR10C1, OR10Z1, PAICS, PAK2, PARPBP, PAWR, PDAP1, PDE4B, PDGFRB, PELI1, PERM1, PFDN1, PHB1, PHETA1, PI3, PLA2G4A, PLAC8, PLAUR, PLCL2, PLTP, PNP, PODN, POLR2J, PPIF, PPP2R5D, PRCC, PRDM16, PRKAA1, PRPS1, PRPSAP2, PUDP, RANGAP1, RASSF7, RECQL4, RELN, RET, RFK, RFX5, RGCC, RGS2, RHEB, RIN1, RNASET2, RNF146, RNGTT, ROBO3, RPL11, RPL24, RPS24, RRAD, S100A4, S100A8, SCHIP1, SEH1L, SEMA4B, SESN1, SGK3, SH2D2A, SH3BGRL3, SH3RF1, SHMT1, SKIC2, SLC9A8, SNRPD2, SOX9, SPARC, SPRED2, ST3GAL1, TACC1, TAF1C, TFDP1, TGFB2, TMPRSS2, TMSB4X, TNF, TNFSF13, TNRC18, TNS4, TP53BP2, TRIM13, TRIQK, TSHR, TXN, TYMS, UBE2D1, UBE2J1, UHRF1, UQCRC1, UQCRFS1, WDR91, WSB2, YIPF4, YPEL5, ZFP1, ZFP14, ZFP36L1, ZFP36L2, ZFP69B, ZMYM2, ZNF333, ZNF557, ZNF7, ZNF787, ZNF831

Column: ADVS-8-2101458-s013.xlsx-S_Table_8_3_GSE21032-Unnamed_283
Caption: Supporting Table 8.3  Click here for additional data file
Genes (240): ABLIM1, ADAM12, ADAM15, AFM, AK3, ALOX15, ANKRD46, ANXA1, ANXA6, AP1M2, APCDD1, APLP2, APOBEC3B, ASIP, ATF5, ATP1A1, ATP6AP1, BACH1, BCAT1, BCL6, BCO1, BICD1, BOP1, BRCA2, BTG2, C5, C9orf85, CADM1, CADPS2, CASTOR1, CCN4, CD3D, CDC123, CDC45, CEACAM3, CELSR2, CER1, CFP, CHMP2B, CLCN3, CLDN1, CLDN7, CLSPN, CNBD2, CNOT11, CNTN2, COX6C, CPD, CPM, CREBBP, CROT, CTBP2, CTDP1, CTSB, DACT2, DEFB129, DFFA, DGKH, DHFR, DHRS9, DLGAP5, EIF1AY, EIF4A1, EIF4G3, ENPP4, EPB41L2, EPOR, EXOC8, EZH1, F2R, FAM20C, FBXO32, FCGR1A, FGFR3, FLNC, FNDC3A, FUS, GADD45G, GEM, GFI1, GNA12, GON4L, GOSR1, GPR158, GPX1, GRB2, H2AC13, HFE, HHIP, HNRNPL, HOXA5, HRH4, HSPB1, ID2, IFRD1, IL10, ITGA3, ITIH1, KAT8, KCNH1, KCNK6, KCTD1, KCTD15, KDM6B, KIF14, KIF18A, KLF16, KLHL5, KLHL9, L1CAM, LAIR1, LAMP2, LCK, LOXL4, LPCAT3, LRIG1, LRRC23, LSP1, LY86, LYLDT1, LZTFL1, MAG, MAK16, MAP3K3, MAPK3, MAST4, MGST3, MLLT11, MPDZ, MSH5, MTMR7, MUC4, MXI1, NAA40, NAPRT, NDRG2, NDUFA5, NECAB1, NENF, NEO1, NET1, NMI, NOP2, NQO1, NSUN3, NUP62, NUP85, NYNRIN, OGFOD1, OR2A2, OR5AC2, PAH, PAQR4, PARP14, PCNX4, PELI2, PFKM, PGGT1B, PGP, PHACTR1, PHLDA3, PIK3CD, PIM3, PLAT, PLEKHG2, PNMA2, PNO1, POLE3, PPM1B, PPP1R2, PRCP, PRIM2, PRKAR2B, PRR11, PSMD4, RAB21, RAB27B, RACK1, REEP5, RFC3, RHEB, RMND5B, RND2, RNMT, RPL14, RPL26, RPSA, RPUSD3, RRAD, RRH, RSU1, S100A5, SCG5, SCGB3A1, SCNN1G, SCRG1, SELPLG, SEMA3B, SHCBP1, SKIC3, SLC26A2, SLC44A2, SLC68A1, SLITRK6, SMARCA2, SMPDL3B, SNCA, SNRPE, SPATA18, SRMS, SRSF8, ST13, STRN4, TACR1, TBCE, TBL1XR1, TESC, TEX261, TFCP2L1, TGFA, TGFBI, THRA, TIGAR, TM2D3, TM7SF3, TMEM38B, TNC, TNFRSF11B, TPX2, UBE2G1, UBE2W, USP7, VCL, VPS35, WBP4, WNT5A, XXYLT1, ZAR1, ZNF473, ZNF610
